Paper: PMC13717436
Gene lists read by software from the paper's tables and supplementary files (Rummagene). Names were converted to human gene symbols, whatever the organism studied; row order is not kept.

Column: v1.xml-Table_1-Gene
Genes (8): GLIS3, GCK, PPARG, HNF1B, ATM, HNF4A, SLC22A1, HNF1A
